Paper: PMC5444024
Source: Rummagene, which extracts columns of genes from supplementary tables. Genes are given as human symbols even where the study used another organism, and not in the table's order.

Column: mp201659x5.xls-Feuil1-Unnamed_1
Caption: Click here for additional data file
Genes (53): AGBL2 FERMT2 ACP2 STAG3 SLC39A13 CD2AP BIN1 CELF1 CNPY4 PSMC3 MCM7 MTCH2 WDR18 MEF2C RAPSN PTK2B LAMTOR4 EPHA1 COPS6 ERO1A CSTF1 SLC24A4 CASS4 GNB2 ACTL6B NR1H3 ARID3A MEPCE TMEM259 NGEF PSMC6 NDUFS3 CLCN1 AGFG2 SBNO2 GIGYF1 MBLAC1 NUP160 PICALM PACSIN3 MADD TAF6 CASP2 PTPMT1 GPC2 GPX4 POLR2E ZYX RIN3 CYP3A43 CHRNA2 LRCH4 STMN4

Column: mp201659x3.xls-supplementary_table1_corrected-Unnamed_5
Caption: Click here for additional data file
Genes (129): GNB2 ARID3A CNN2 MEF2C CCDC83 PACSIN3 FAM209A SCARA3 MEPCE NUP160 STAG3 INPP5D CR1L MADD LAMTOR4 RAPSN HLA-DQB1 CLU OR2AE1 PPP1R35 C1QTNF4 HLA-DRA GJC3 TAS2R41 GPX4 PCOLCE HLA-DQA2 ERO1A TAF6 STYX CASS4 MCM7 LRCH4 MS4A3 TRIM4 KISS1R PSMC3 ZKSCAN1 GRIN3B NDUFS3 FAM209B PILRA TAS2R60 MBLAC1 SFRP4 BIN1 NME8 AZGP1 SAP25 DDB2 TRAPPC14 CNPY4 ZNF3 GAL3ST4 PTPMT1 NR1H3 COPS6 NEU2 EPHX2 PVRIG MS4A6E GPC2 NGEF MS4A4A CASP2 SLC39A13 GNPNAT1 FAM131B FERMT2 CR1 WDR18 HLA-DRB5 CD2AP PILRB HLA-DQA1 KBTBD4 MS4A2 PTK2B RTF2 CELF1 CYP3A43 POLR2E CSTF1 GPR137C OOSP2 SPDYE3 STMN4 ACTL6B ARHGAP45 ZCWPW1 ZYX TSC22D4 RIN3 TMEM259 AP4M1 FBXO24 ADGRF4 R3HDM4 MS4A7 TRIM35 CHRNA2 MS4A4E MS4A6A MYBPC3 GPR141 FAM180B FNBP4 CR2 ABCA7 GCNT7 TFR2 AGBL2 HLA-DRB1 PSMC6 ACP2 MTCH2 SLC24A4 AGFG2 NYAP1 SPACDR ZSCAN21 PICALM CLCN1 SORL1 SPI1 GIGYF1 MOSPD3 SBNO2 EPHA1

Column: mp201659a.nxml--IGAP_locus
Caption: or overexpressing constructs from different collections modified Tau toxicity (Figure 1a; Supplementary Table S3; **Table 1**)  Summary of the functional screen results of the AD risk loci in DrosophilaCD2APBIN1MEF2CPICALMINPP5DSLC24A4CASS4FERMT2EPHA1PTK2BABCA7CELF1ZCWPW1Total
Genes (13): CELF1 ZCWPW1 INPP5D CD2AP FERMT2 MEF2C EPHA1 SLC24A4 CASS4 BIN1 PICALM ABCA7 PTK2B
